Paper: PMC7877064
Source: Rummagene, which extracts columns of genes from supplementary tables. Genes are given as human symbols even where the study used another organism, and not in the table's order.

Column: 12935_2021_Article_1792.nxml--Gene; 12935_2021_1792_MOESM2_ESM.doc-0-Gene
Caption: To investigate the prognostic value of these 4**2**  Coefficients and multivariable Cox model results of 7 immune-related signature genesS100A8BIRC5CACYBPNR0B1RAET1ESPINK5SPP1
Genes (7): BIRC5, CACYBP, NR0B1, RAET1E, S100A8, SPINK5, SPP1
